Gene lists read by software from the paper's tables and supplementary files (Rummagene). Names were converted to human gene symbols, whatever the organism studied; row order is not kept.

Genes (8): CHAC1, INTS12, PLEKHS1, TAOK1, TMEM170B, VIT, VTA1, ZNF766
Column: 13293_2024_588_MOESM3_ESM.xlsx-female_blood-Unnamed_355

Genes (8): ENO1, FKBP10, GPATCH2L, ITPK1, PHKA1, TEX22, TNIP2, ZC3H12B
Column: 13293_2024_588_MOESM3_ESM.xlsx-female_blood-Unnamed_356

Genes (8): ADIPOR2, APTX, DDX19B, ENO2, NECAB1, POLR2A, TMEM39B, ZNF580
Column: 13293_2024_588_MOESM3_ESM.xlsx-female_blood-Unnamed_357

Genes (8): BTN3A2, CBS, COLGALT1, GIGYF1, POLR2H, RBMX, TYW1, ZNF749
Column: 13293_2024_588_MOESM3_ESM.xlsx-female_blood-Unnamed_358

Genes (8): ACTR10, AMH, ATPAF1, POU4F1, SLC43A1, TXNRD3, VPS37B, ZNF772
Column: 13293_2024_588_MOESM3_ESM.xlsx-female_blood-Unnamed_359

Genes (8): AFF3, DCAKD, DCLRE1B, NDUFA12, PPID, RPL22, SEMA6C, SERF2
Column: 13293_2024_588_MOESM3_ESM.xlsx-female_blood-Unnamed_360

Genes (8): ADD2, AHNAK, C3orf70, CAAP1, CLN8, PPM1A, PRKCSH, RNF14
Column: 13293_2024_588_MOESM3_ESM.xlsx-female_blood-Unnamed_361

Genes (8): ALOX5AP, AS3MT, HECTD3, KIAA1755, NAA25, PEX19, PPP1CC, SUMO1
Column: 13293_2024_588_MOESM3_ESM.xlsx-female_blood-Unnamed_362

Genes (7): ATN1, BBIP1, DHX40, FAM131B, FBXO11, PRKAR1A, TMEM243
Column: 13293_2024_588_MOESM3_ESM.xlsx-female_blood-Unnamed_363

Genes (8): CHD9, FAM124A, ITPRIPL2, PIWIL3, PTPRJ, TBL1XR1, VAPB, ZCCHC4
Column: 13293_2024_588_MOESM3_ESM.xlsx-female_blood-Unnamed_364

Genes (7): CPSF7, ERVMER34-1, MINK1, PTPRK, RBM14, STARD3NL, TNKS2
Column: 13293_2024_588_MOESM3_ESM.xlsx-female_blood-Unnamed_365

Genes (8): ARPC4, CMIP, DNAJC28, HINFP, KAT8, PHC3, PWP2, SLC25A3
Column: 13293_2024_588_MOESM3_ESM.xlsx-female_blood-Unnamed_366

Genes (8): CELF1, CRCP, PREX2, PRPF4, RANBP1, REV3L, SETD7, ZNF675
Column: 13293_2024_588_MOESM3_ESM.xlsx-female_blood-Unnamed_367

Genes (8): APOLD1, ATOSB, CXCR5, RPL27A, SP140L, TATDN3, TFAM, UNKL
Column: 13293_2024_588_MOESM3_ESM.xlsx-female_blood-Unnamed_368

Genes (8): CDH8, CDT1, CHRD, PPIL4, RPL31, SSTR2, STRN4, TSPAN14
Column: 13293_2024_588_MOESM3_ESM.xlsx-female_blood-Unnamed_369

Genes (8): BTAF1, C6orf62, CWF19L2, DSG3, HMCN1, PPAN-P2RY11, SORT1, ZNF682
Column: 13293_2024_588_MOESM3_ESM.xlsx-female_blood-Unnamed_370

Genes (8): AGAP3, MED17, PSMB2, RBM23, SCD, SLIRP, SNX25, ZNF100
Column: 13293_2024_588_MOESM3_ESM.xlsx-female_blood-Unnamed_371

Genes (8): BLTP1, CCDC71L, CDCA3, MYH14, PABPN1, SRSF5, ST3GAL1, ZNF331
Column: 13293_2024_588_MOESM3_ESM.xlsx-female_blood-Unnamed_372

Genes (8): BCL2L12, ETF1, GLB1L3, INTS1, SIX1, TMEM25, UBE2G2, ZDHHC21
Column: 13293_2024_588_MOESM3_ESM.xlsx-female_blood-Unnamed_373

Genes (8): CBR4, CHMP1A, DNA2, HLTF, TCF20, TEKT1, ZBTB12, ZKSCAN1
Column: 13293_2024_588_MOESM3_ESM.xlsx-female_blood-Unnamed_374

Genes (8): DGKE, FBXL19, GRWD1, ISM2, LSM10, MTX2, SOX11, TTC39A
Column: 13293_2024_588_MOESM3_ESM.xlsx-female_blood-Unnamed_375

Genes (8): APOOL, ENSA, EPSTI1, LONP2, MED22, RC3H2, RGP1, SRCAP
Column: 13293_2024_588_MOESM3_ESM.xlsx-female_blood-Unnamed_376

Genes (8): KIF3A, KIRREL2, L3HYPDH, PPP1R11, RPL19, SCO1, TMEM120B, ZNF219
Column: 13293_2024_588_MOESM3_ESM.xlsx-female_blood-Unnamed_377

Genes (8): ASCC2, MRGPRF, PIWIL1, RPS3, SF3A2, SLC35E2B, TMEM123, TOP1
Column: 13293_2024_588_MOESM3_ESM.xlsx-female_blood-Unnamed_378

Genes (8): FBRS, HNRNPH3, NBEAL2, PCMTD1, SLC37A3, TXNL1, TYK2, ZNF276
Column: 13293_2024_588_MOESM3_ESM.xlsx-female_blood-Unnamed_379

Genes (8): FFAR2, LTBP3, NR1H2, PPIL6, RAB3C, RUVBL2, SCAP, TMEM101
Column: 13293_2024_588_MOESM3_ESM.xlsx-female_blood-Unnamed_380

Genes (8): ALDH6A1, GCNT7, HOOK3, KLHDC3, RUSC2, STK32A, XPO1, ZMYND8
Column: 13293_2024_588_MOESM3_ESM.xlsx-female_blood-Unnamed_381

Genes (8): ACAD9, FBRSL1, FRMD6, LZTS2, METTL15, RPL37A, TAF1B, ZNF711
Column: 13293_2024_588_MOESM3_ESM.xlsx-female_blood-Unnamed_382

Genes (8): IMPA2, MRPL10, MTRF1L, PTGES3L-AARSD1, RAD50, SLC13A5, SLX4, ZXDA
Column: 13293_2024_588_MOESM3_ESM.xlsx-female_blood-Unnamed_383

Genes (8): ALDH16A1, C6orf163, FAM199X, GLYAT, KLLN, PPP6R1, REEP5, TNRC18
Column: 13293_2024_588_MOESM3_ESM.xlsx-female_blood-Unnamed_384

Genes (8): CBX2, GPSM1, KAT6A, METTL8, RFTN1, SLC39A11, TSPAN31, TUFT1
Column: 13293_2024_588_MOESM3_ESM.xlsx-female_blood-Unnamed_385

Genes (8): BPNT1, CHAF1B, CNPPD1, ICE2, LMNB2, ORAI2, SH2B1, TRIM65
Column: 13293_2024_588_MOESM3_ESM.xlsx-female_blood-Unnamed_386

Genes (8): ADIPOR1, ATAD1, CENPL, GMEB1, RUBCN, TRAPPC1, TUBB, YBX3
Column: 13293_2024_588_MOESM3_ESM.xlsx-female_blood-Unnamed_387

Genes (8): CARMIL1, CDK16, MRPL51, PABPC4, PPP1R15B, PSMG4, ST3GAL2, UNC5B
Column: 13293_2024_588_MOESM3_ESM.xlsx-female_blood-Unnamed_388

Genes (8): ALG10, ATF7IP, CDK5R1, FBXW8, IRF2BP2, LAX1, PGAM5, SLF2
Column: 13293_2024_588_MOESM3_ESM.xlsx-female_blood-Unnamed_389

Genes (8): ARFGAP1, FZR1, RABL6, SFT2D2, SNW1, SQSTM1, TMEM209, ZNF728
Column: 13293_2024_588_MOESM3_ESM.xlsx-female_blood-Unnamed_390

Genes (8): CGNL1, HOXB6, MTMR4, MYO1F, PEDS1-UBE2V1, POLL, TMEM151B, TXNIP
Column: 13293_2024_588_MOESM3_ESM.xlsx-female_blood-Unnamed_391

Genes (8): COL27A1, LIN28B, NECAB2, NOL4L, PFAS, SLAMF6, SMC3, ZNF732
Column: 13293_2024_588_MOESM3_ESM.xlsx-female_blood-Unnamed_392

Genes (8): CLDN15, CNOT12, DDX21, GTPBP2, PHLDA3, PIM3, PRMT9, TTLL11
Column: 13293_2024_588_MOESM3_ESM.xlsx-female_blood-Unnamed_393

Genes (8): B4GALT5, IFT54, MROH1, NIT1, TICRR, TMEM263, TNFRSF13B, YLPM1
Column: 13293_2024_588_MOESM3_ESM.xlsx-female_blood-Unnamed_394

Genes (8): ALS2, FAM193B, IKZF3, LXN, MAP3K21, PPM1F, RNASEH2B, SLC25A46
Column: 13293_2024_588_MOESM3_ESM.xlsx-female_blood-Unnamed_395

Genes (8): ATP5MC2, GPR132, MDC1, NOL7, PDK3, PRDM9, RBM14, TMEM259
Column: 13293_2024_588_MOESM3_ESM.xlsx-female_blood-Unnamed_396

Genes (8): EIF5B, NLGN2, PCLO, RFT1, SIGLEC9, TMEM131L, ZNF669, ZSWIM8
Column: 13293_2024_588_MOESM3_ESM.xlsx-female_blood-Unnamed_397

Genes (8): HEYL, KNSTRN, PEG10, RBM25, SPECC1, TBKBP1, TNFRSF8, TRAPPC14
Column: 13293_2024_588_MOESM3_ESM.xlsx-female_blood-Unnamed_398

Genes (8): AQR, ATP5F1B, CLPTM1, EFCAB14, MAGI3, MRFAP1, PHF23, PSMB9
Column: 13293_2024_588_MOESM3_ESM.xlsx-female_blood-Unnamed_399

Genes (8): ALDH3B1, CTRL, KEAP1, MARCHF9, RIOK1, SEC14L5, TJAP1, ZNF234
Column: 13293_2024_588_MOESM3_ESM.xlsx-female_blood-Unnamed_400

Genes (8): CALHM5, CD209, FLT4, GABRA4, MELK, NBPF3, PIK3IP1, PTDSS1
Column: 13293_2024_588_MOESM3_ESM.xlsx-female_blood-Unnamed_401

Genes (7): GOT2, KIAA1671, LRIG2, LYSMD3, P4HB, PCDH10, TELO2
Column: 13293_2024_588_MOESM3_ESM.xlsx-female_blood-Unnamed_402

Genes (7): HLA-C, JOSD1, KLHDC3, LRTOMT, RPL22, SMDT1, TRIM66
Column: 13293_2024_588_MOESM3_ESM.xlsx-female_blood-Unnamed_403

Genes (7): ABCF2, ACO1, B3GALT6, RPL32, SIK2, ZMYND19, ZNF716
Column: 13293_2024_588_MOESM3_ESM.xlsx-female_blood-Unnamed_404

Genes (7): AGAP1, HUWE1, PLEKHO1, RPL36AL, SBF1, ZNF138, ZNF689
Column: 13293_2024_588_MOESM3_ESM.xlsx-female_blood-Unnamed_405

Genes (7): ABI2, CCSAP, CSTPP1, DPH7, MSRB1, SSR2, ZNF610
Column: 13293_2024_588_MOESM3_ESM.xlsx-female_blood-Unnamed_406

Genes (7): CASS4, FAM199X, GOSR1, MYOZ2, THBS2, TIMM17B, TRIM11
Column: 13293_2024_588_MOESM3_ESM.xlsx-female_blood-Unnamed_407

Genes (7): BCAR3, INO80, S100A16, SDE2, TCEAL5, TLCD2, ZBTB18
Column: 13293_2024_588_MOESM3_ESM.xlsx-female_blood-Unnamed_408

Genes (7): ARF1, DENND4C, LYRM4, PSENEN, SMARCA5, SMCR8, SYNCRIP
Column: 13293_2024_588_MOESM3_ESM.xlsx-female_blood-Unnamed_409

Genes (7): CANX, FAM43B, FGFBP3, HES7, MYBBP1A, PACS1, RFXANK
Column: 13293_2024_588_MOESM3_ESM.xlsx-female_blood-Unnamed_410

Genes (7): ARPC4, ATF7IP, CACUL1, DDX17, FERD3L, ME2, SCO1
Column: 13293_2024_588_MOESM3_ESM.xlsx-female_blood-Unnamed_411

Genes (7): CCT7, CELF1, FAABTP, LANCL3, NDUFB8, PABPN1, SESN3
Column: 13293_2024_588_MOESM3_ESM.xlsx-female_blood-Unnamed_412

Genes (7): DHTKD1, ENTREP3, GPR155, NUDT16, PLEKHA7, SPTLC2, XAB2
Column: 13293_2024_588_MOESM3_ESM.xlsx-female_blood-Unnamed_413

Genes (7): CDC42SE2, CELF5, DMWD, NCKAP1, PRICKLE1, RPL11, SVOP
Column: 13293_2024_588_MOESM3_ESM.xlsx-female_blood-Unnamed_414

Genes (7): KCMF1, PFKL, PPARGC1B, THRAP3, TTC7B, TTPAL, ZNF460
Column: 13293_2024_588_MOESM3_ESM.xlsx-female_blood-Unnamed_415

Genes (7): ARK2N, CNIH1, ENPP2, HLA-E, MTA3, MTHFD2, PARD3
Column: 13293_2024_588_MOESM3_ESM.xlsx-female_blood-Unnamed_416

Genes (7): AFDN, AGAP3, GSTO2, PDP2, RER1, TRIM28, ZNF483
Column: 13293_2024_588_MOESM3_ESM.xlsx-female_blood-Unnamed_417

Genes (7): CASP8AP2, FAM222B, NYAP2, PABIR2, PITPNA, PPIE, WDR6
Column: 13293_2024_588_MOESM3_ESM.xlsx-female_blood-Unnamed_418

Genes (7): ATXN2L, BTN3A2, MARCKS, PRPF8, SLFN5, TRAPPC6B, ZFP14
Column: 13293_2024_588_MOESM3_ESM.xlsx-female_blood-Unnamed_419

Genes (7): BTBD3, FBXO41, KIAA1614, LHX1, TBC1D24, TRPV3, YEATS4
Column: 13293_2024_588_MOESM3_ESM.xlsx-female_blood-Unnamed_420

Genes (7): BMP3, DIP2C, GPRASP1, MLLT6, SRCAP, ZNF106, ZNF114
Column: 13293_2024_588_MOESM3_ESM.xlsx-female_blood-Unnamed_421

Genes (7): AATF, EXO5, KDM2A, LONRF2, NDUFC2, PXMP4, ZNF146
Column: 13293_2024_588_MOESM3_ESM.xlsx-female_blood-Unnamed_422

Genes (7): AFG2A, AIDA, PPRC1, PRDX5, TOMM70, USP8, ZNF695
Column: 13293_2024_588_MOESM3_ESM.xlsx-female_blood-Unnamed_423

Genes (7): ADGRV1, KAT5, NCDN, PEF1, ZNF665, ZNF680, ZNF721
Column: 13293_2024_588_MOESM3_ESM.xlsx-female_blood-Unnamed_424

Genes (7): ADM2, CFAP53, HTRA2, SLC35D1, SYNPO2, TMEM229A, TREM1
Column: 13293_2024_588_MOESM3_ESM.xlsx-female_blood-Unnamed_425

Genes (7): CDYL, DZIP1L, NSD3, PRRC2B, SLC35E1, TTLL12, XRCC6
Column: 13293_2024_588_MOESM3_ESM.xlsx-female_blood-Unnamed_426

Genes (7): AQP6, ATP5MF, CNOT3, DNAJC22, EXOC7, FMO5, VMA21
Column: 13293_2024_588_MOESM3_ESM.xlsx-female_blood-Unnamed_427

Genes (7): CCNY, DAO, GPSM1, GVQW3, KHNYN, MEA1, PANK2
Column: 13293_2024_588_MOESM3_ESM.xlsx-female_blood-Unnamed_428

Genes (7): GARS1, GTF2E2, LARP1, MTMR11, POLR1F, TARS2, ZNF646
Column: 13293_2024_588_MOESM3_ESM.xlsx-female_blood-Unnamed_429

Genes (7): BRAT1, CTDNEP1, GJA9, IARS1, KDM5C, KPNB1, SETD1A
Column: 13293_2024_588_MOESM3_ESM.xlsx-female_blood-Unnamed_430

Genes (7): CBX6, CFHR5, CIC, KCTD20, KHDC4, MAFK, ZNF580
Column: 13293_2024_588_MOESM3_ESM.xlsx-female_blood-Unnamed_431

Genes (7): CBX5, CERS6, HM13, KIFBP, LRCH1, MGAT5, USP22
Column: 13293_2024_588_MOESM3_ESM.xlsx-female_blood-Unnamed_432

Genes (6): LEPROTL1, LRRC57, NPDC1, PLA2G12A, SNAP25, STARD3
Column: 13293_2024_588_MOESM3_ESM.xlsx-female_blood-Unnamed_433

Genes (6): HID1, PGAM5, SOX7, SRRM2, TFB1M, ZNF43
Column: 13293_2024_588_MOESM3_ESM.xlsx-female_blood-Unnamed_434

Genes (6): ATP11C, CAMTA2, POLA2, RBM4B, REEP2, SMARCA5
Column: 13293_2024_588_MOESM3_ESM.xlsx-female_blood-Unnamed_435

Genes (6): ARMC8, CHST1, COG4, DDX51, PTOV1, RSPH3
Column: 13293_2024_588_MOESM3_ESM.xlsx-female_blood-Unnamed_436

Genes (6): DOK1, GNL3, RBM48, SCARF1, UBAC2, YEATS2
Column: 13293_2024_588_MOESM3_ESM.xlsx-female_blood-Unnamed_437

Genes (6): FEM1A, HYDIN, PHAX, S1PR2, SEC61A1, SPOPL
Column: 13293_2024_588_MOESM3_ESM.xlsx-female_blood-Unnamed_438

Genes (6): GARIN1A, INPP5E, RBM14, SLC16A5, SLC25A33, VILL
Column: 13293_2024_588_MOESM3_ESM.xlsx-female_blood-Unnamed_439

Genes (6): HS3ST1, KIF24, LRBA, PRR12, TPRKB, ZNF333
Column: 13293_2024_588_MOESM3_ESM.xlsx-female_blood-Unnamed_440

Genes (6): EGFL7, MRPL36, NLGN2, PTPRN, S1PR3, TUBB2B
Column: 13293_2024_588_MOESM3_ESM.xlsx-female_blood-Unnamed_441

Genes (6): LRCH3, NCOA5, NCR3LG1, NUP43, SIX3, TNFRSF12A
Column: 13293_2024_588_MOESM3_ESM.xlsx-female_blood-Unnamed_442

Genes (6): CEP89, MYL6, POMP, SLC46A1, TAF11, ZNF445
Column: 13293_2024_588_MOESM3_ESM.xlsx-female_blood-Unnamed_443

Genes (6): DHDDS, IRF2BP2, LZTS1, SMYD4, SUCO, TAF13
Column: 13293_2024_588_MOESM3_ESM.xlsx-female_blood-Unnamed_444

Genes (6): ADCY1, COX7C, CTCFL, EBI3, RAB14, ZNF568
Column: 13293_2024_588_MOESM3_ESM.xlsx-female_blood-Unnamed_445

Genes (6): AZIN1, EDARADD, GTF2F1, NSD1, PTK6, SFT2D2
Column: 13293_2024_588_MOESM3_ESM.xlsx-female_blood-Unnamed_446

Genes (6): LAMC3, LECT2, MIA3, MRPS23, S100PBP, ZFP82
Column: 13293_2024_588_MOESM3_ESM.xlsx-female_blood-Unnamed_447

Genes (6): ENPP1, HOXB4, LHFPL4, MSX2, TPCN1, ZNF431
Column: 13293_2024_588_MOESM3_ESM.xlsx-female_blood-Unnamed_448

Genes (6): ARFGEF2, CCDC88C, NOM1, NPTX2, PHF23, PPP1R12C
Column: 13293_2024_588_MOESM3_ESM.xlsx-female_blood-Unnamed_449

Genes (6): CCT4, CPS1, DNAAF10, P2RY11, ST7L, ZNF768
Column: 13293_2024_588_MOESM3_ESM.xlsx-female_blood-Unnamed_450

Genes (6): BCOR, ENO1, ICA1L, PCDH1, WNK2, ZNF703
Column: 13293_2024_588_MOESM3_ESM.xlsx-female_blood-Unnamed_451

Genes (6): A2ML1, CMTM6, KLF16, NUDT3, PEG10, PSMC3
Column: 13293_2024_588_MOESM3_ESM.xlsx-female_blood-Unnamed_452

Genes (6): BPNT2, GPR75, PNMA2, SBF1, TRMT10B, ZDHHC18
Column: 13293_2024_588_MOESM3_ESM.xlsx-female_blood-Unnamed_453

Genes (6): COL7A1, DENND5B, DET1, GMPR, SLIT1, ZNF514
Column: 13293_2024_588_MOESM3_ESM.xlsx-female_blood-Unnamed_454

Genes (6): ACAP2, CABP4, GIPR, MLXIPL, SNAPC4, TMEM38B
Column: 13293_2024_588_MOESM3_ESM.xlsx-female_blood-Unnamed_455

Genes (6): GSS, LENG8, PPFIA1, PRND, SYNJ2BP, ZNF485
Column: 13293_2024_588_MOESM3_ESM.xlsx-female_blood-Unnamed_456

Genes (6): C21orf58, CRX, MBTPS1, NOP10, QPCT, ZNF439
Column: 13293_2024_588_MOESM3_ESM.xlsx-female_blood-Unnamed_457

Genes (6): CFAP107, EXOSC6, GRIA4, HIF1AN, HRK, SSBP2
Column: 13293_2024_588_MOESM3_ESM.xlsx-female_blood-Unnamed_458

Genes (6): AMPD2, ATP2C1, CDC50A, IKZF3, PYGO2, SLC43A2
Column: 13293_2024_588_MOESM3_ESM.xlsx-female_blood-Unnamed_459

Genes (6): GGA1, GPR132, PABPN1, PPM1K, SPPL3, ZNF839
Column: 13293_2024_588_MOESM3_ESM.xlsx-female_blood-Unnamed_460

Genes (6): ANAPC11, CAPN12, DMWD, TCEANC2, TXLNG, UBL4A
Column: 13293_2024_588_MOESM3_ESM.xlsx-female_blood-Unnamed_461

Genes (6): MAD2L1BP, NNAT, PARS2, PROSER2, SIGLEC9, UTP6
Column: 13293_2024_588_MOESM3_ESM.xlsx-female_blood-Unnamed_462

Genes (6): FBXL16, KNDC1, MED15, NELFA, SRPX2, UBQLN4
Column: 13293_2024_588_MOESM3_ESM.xlsx-female_blood-Unnamed_463

Genes (6): AGPAT3, CEP104, D2HGDH, SLC25A25, SLC38A9, TRIM28
Column: 13293_2024_588_MOESM3_ESM.xlsx-female_blood-Unnamed_464

Genes (6): ATN1, ENTPD7, MCF2L2, PNMA1, RTTN, SPATA33
Column: 13293_2024_588_MOESM3_ESM.xlsx-female_blood-Unnamed_465

Genes (6): ATG2A, BIRC6, LRRN2, SBSPON, ZDHHC22, ZNF121
Column: 13293_2024_588_MOESM3_ESM.xlsx-female_blood-Unnamed_466

Genes (6): FADS6, GATAD2B, HEXIM1, MFAP3L, NUP205, VKORC1L1
Column: 13293_2024_588_MOESM3_ESM.xlsx-female_blood-Unnamed_467

Genes (6): B4GALNT4, IBA57, ICOSLG, SLC2A1, ZNF512B, ZNF546
Column: 13293_2024_588_MOESM3_ESM.xlsx-female_blood-Unnamed_468

Genes (6): ABI1, HEG1, ISCA2, PPP1R13B, SRCAP, ZSCAN22
Column: 13293_2024_588_MOESM3_ESM.xlsx-female_blood-Unnamed_469

Genes (6): ABHD15, C2orf68, NHSL3, SCRIB, SLC10A6, SURF6
Column: 13293_2024_588_MOESM3_ESM.xlsx-female_blood-Unnamed_470

Genes (6): AKAP10, ARSK, CHCHD10, MAD1L1, REXO2, WDFY4
Column: 13293_2024_588_MOESM3_ESM.xlsx-female_blood-Unnamed_471

Genes (6): ABRACL, ALDH1L1, DRAXIN, JMJD7-PLA2G4B, RCCD1, ZNF117
Column: 13293_2024_588_MOESM3_ESM.xlsx-female_blood-Unnamed_472

Genes (6): CNOT1, EEF1D, ENPP5, OS9, SPATA21, TBL2
Column: 13293_2024_588_MOESM3_ESM.xlsx-female_blood-Unnamed_473

Genes (6): EXOC4, INO80E, KRABD2, MYADM, POLR3K, ZC3H7A
Column: 13293_2024_588_MOESM3_ESM.xlsx-female_blood-Unnamed_474

Genes (5): CANX, DNAJB13, FKBP10, MED29, SV2A
Column: 13293_2024_588_MOESM3_ESM.xlsx-female_blood-Unnamed_475

Genes (6): ATG3, CELF1, DENND4B, RABAC1, RPL18, TIPIN
Column: 13293_2024_588_MOESM3_ESM.xlsx-female_blood-Unnamed_476

Genes (6): ACOT2, CIC, EPN1, KLHDC8A, NUCKS1, UBA52
Column: 13293_2024_588_MOESM3_ESM.xlsx-female_blood-Unnamed_477

Genes (6): CHMP6, GON4L, IRF3, PLCB1, SMU1, USHBP1
Column: 13293_2024_588_MOESM3_ESM.xlsx-female_blood-Unnamed_478

Genes (6): GEMIN6, NELFB, PFKL, SLC25A29, TBL1XR1, TMEM184C
Column: 13293_2024_588_MOESM3_ESM.xlsx-female_blood-Unnamed_479

Genes (6): ABCF3, DPH2, PILRB, SENP3, TTI2, ZNF101
Column: 13293_2024_588_MOESM3_ESM.xlsx-female_blood-Unnamed_480

Genes (6): C5AR2, NUF2, SGPP2, SNAPC3, ST8SIA3, ZFTA
Column: 13293_2024_588_MOESM3_ESM.xlsx-female_blood-Unnamed_481

Genes (6): MAGEC2, MYO5C, SESN2, SPTSSB, VSIG2, ZNF316
Column: 13293_2024_588_MOESM3_ESM.xlsx-female_blood-Unnamed_482

Genes (6): DCTN5, LDAH, ROMO1, TNFRSF1A, WDR45B, WDR5
Column: 13293_2024_588_MOESM3_ESM.xlsx-female_blood-Unnamed_483

Genes (6): AGBL5, POFUT3, SARAF, TMEM231, TPGS1, ZC3H7B
Column: 13293_2024_588_MOESM3_ESM.xlsx-female_blood-Unnamed_484

Genes (6): ITPRIPL1, LMNB2, NECTIN1, OTUB1, URGCP, ZNF277
Column: 13293_2024_588_MOESM3_ESM.xlsx-female_blood-Unnamed_485

Genes (6): GPATCH2L, LRP11, MLLT6, NXPE2, UNK, ZFP69B
Column: 13293_2024_588_MOESM3_ESM.xlsx-female_blood-Unnamed_486

Genes (6): COL27A1, INTS1, KMT2B, LRRC3C, NOL9, TMLHE
Column: 13293_2024_588_MOESM3_ESM.xlsx-female_blood-Unnamed_487

Genes (6): ANKRD12, FOXJ2, RPL10A, SELENON, SLC35E1, ZFHX2
Column: 13293_2024_588_MOESM3_ESM.xlsx-female_blood-Unnamed_488

Genes (6): CNOT12, DISP3, FCRL2, HYPK, PCDHGA5, TOR2A
Column: 13293_2024_588_MOESM3_ESM.xlsx-female_blood-Unnamed_489

Genes (6): BTBD19, CRAMP1, MIDN, NANOS3, OR51E2, PPP1R37
Column: 13293_2024_588_MOESM3_ESM.xlsx-female_blood-Unnamed_490

Genes (6): CLPB, FBXL19, PGGHG, POTED, TICRR, YLPM1
Column: 13293_2024_588_MOESM3_ESM.xlsx-female_blood-Unnamed_491

Genes (6): CCDC8, FAAP100, GRIN2B, RC3H2, SLC2A13, TMEM63C
Column: 13293_2024_588_MOESM3_ESM.xlsx-female_blood-Unnamed_492

Genes (6): JPH2, KBTBD13, MIEF1, MSI2, PIDD1, ZNF394
Column: 13293_2024_588_MOESM3_ESM.xlsx-female_blood-Unnamed_493

Genes (6): HENMT1, MAP3K21, MIX23, NAPB, SGO1, TRAF7
Column: 13293_2024_588_MOESM3_ESM.xlsx-female_blood-Unnamed_494

Genes (5): CARD6, DCBLD2, MRNIP, PIK3R3, RUSF1
Column: 13293_2024_588_MOESM3_ESM.xlsx-female_blood-Unnamed_495

Genes (6): BORCS7, HOXB4, RELT, SESN3, SMIM29, ZBTB37
Column: 13293_2024_588_MOESM3_ESM.xlsx-female_blood-Unnamed_496

Genes (6): LY6E, PRAG1, SYNRG, TNFRSF13C, ZNF597, ZNF768
Column: 13293_2024_588_MOESM3_ESM.xlsx-female_blood-Unnamed_497

Genes (6): B3GAT2, LUC7L2, SFXN3, TMEM129, TMEM167A, TMEM250
Column: 13293_2024_588_MOESM3_ESM.xlsx-female_blood-Unnamed_498

Genes (6): A1BG, AMOT, DCP1A, ISG20L2, ITPRID1, PAN2
Column: 13293_2024_588_MOESM3_ESM.xlsx-female_blood-Unnamed_499

Genes (6): GRK3, MFAP3, PPTC7, SYDE2, TRAPPC14, ZNF431
Column: 13293_2024_588_MOESM3_ESM.xlsx-female_blood-Unnamed_500

Genes (6): DCTN1, MAF1, PCNX2, TXLNA, VPS26C, ZNF675
Column: 13293_2024_588_MOESM3_ESM.xlsx-female_blood-Unnamed_501

Genes (6): DEPP1, RUSC2, SACK1F, TIGAR, TMEM107, TPCN2
Column: 13293_2024_588_MOESM3_ESM.xlsx-female_blood-Unnamed_502

Genes (6): BRSK1, HNRNPUL2, JCAD, PPIL4, TMUB1, ZNF8
Column: 13293_2024_588_MOESM3_ESM.xlsx-female_blood-Unnamed_503

Genes (6): ALG14, ATXN7L3B, FOXK1, TIMM29, TLNRD1, ZNF514
Column: 13293_2024_588_MOESM3_ESM.xlsx-female_blood-Unnamed_504

Genes (5): BBS5, CNST, ORAI1, PCDH10, TMED4
Column: 13293_2024_588_MOESM3_ESM.xlsx-female_blood-Unnamed_505

Genes (5): APOBEC3D, DIPK1B, HES4, KCTD20, MAP6
Column: 13293_2024_588_MOESM3_ESM.xlsx-female_blood-Unnamed_506

Genes (6): CAVIN4, H4C9, MEI1, SPHKAP, TRIM41, ZNRF2
Column: 13293_2024_588_MOESM3_ESM.xlsx-female_blood-Unnamed_507

Genes (6): ANKRD42, H4C3, LENG8, NFRKB, PLAAT3, PPM1K
Column: 13293_2024_588_MOESM3_ESM.xlsx-female_blood-Unnamed_508

Genes (5): AP5B1, CCDC137, CFAP97D1, DAND5, SCAI
Column: 13293_2024_588_MOESM3_ESM.xlsx-female_blood-Unnamed_509

Genes (6): CFAP300, IQCN, MSL2, MTX3, TEX261, ZNF585A
Column: 13293_2024_588_MOESM3_ESM.xlsx-female_blood-Unnamed_510

Genes (5): FMC1-LUC7L2, TANGO2, TRIM11, TRIM45, ZNF445
Column: 13293_2024_588_MOESM3_ESM.xlsx-female_blood-Unnamed_511

Genes (5): C6orf120, NUDCD2, SH2B1, TMEM250, ZNF75A
Column: 13293_2024_588_MOESM3_ESM.xlsx-female_blood-Unnamed_512

Genes (5): COA8, MZT1, SLC25A48, SLC25A5, ZNF791
Column: 13293_2024_588_MOESM3_ESM.xlsx-female_blood-Unnamed_513

Genes (5): BRI3, MESD, SLC24A4, TNXB, ZSCAN29
Column: 13293_2024_588_MOESM3_ESM.xlsx-female_blood-Unnamed_514

Genes (5): CREG2, EVI5L, INKA2, NME1, RC3H1
Column: 13293_2024_588_MOESM3_ESM.xlsx-female_blood-Unnamed_515

Genes (5): CCDC117, NEURL4, PAPLN, PLXNB3, RELCH
Column: 13293_2024_588_MOESM3_ESM.xlsx-female_blood-Unnamed_516

Genes (5): ABRAXAS1, BRD9, CDK16, FAM117B, KLC3
Column: 13293_2024_588_MOESM3_ESM.xlsx-female_blood-Unnamed_517

Genes (5): CPXM2, IFITM10, SRARP, SUGP2, ZNF100
Column: 13293_2024_588_MOESM3_ESM.xlsx-female_blood-Unnamed_518

Genes (5): CALML4, H2AC12, LMX1B, SKIDA1, SOWAHA
Column: 13293_2024_588_MOESM3_ESM.xlsx-female_blood-Unnamed_520

Genes (5): AMZ2, FBXL20, NBEAL2, NLRP9, ZNF487
Column: 13293_2024_588_MOESM3_ESM.xlsx-female_blood-Unnamed_522

Genes (5): CD164, RPS14, SENP6, TANK, UBALD2
Column: 13293_2024_588_MOESM3_ESM.xlsx-female_blood-Unnamed_526

Genes (5): FBRS, MPZL3, SYCN, UHMK1, USP19
Column: 13293_2024_588_MOESM3_ESM.xlsx-female_blood-Unnamed_527

Genes (5): CABIN1, CCDC80, LTBP3, SDC4, ZBTB48
Column: 13293_2024_588_MOESM3_ESM.xlsx-female_blood-Unnamed_528

Genes (5): ANO10, MGRN1, RNF138, RPS15A, RPS21
Column: 13293_2024_588_MOESM3_ESM.xlsx-female_blood-Unnamed_529

Genes (5): CAND1, RPS19, TCEAL2, WDR20, ZFR2
Column: 13293_2024_588_MOESM3_ESM.xlsx-female_blood-Unnamed_530

Genes (5): EIF1AD, JRK, PRKAR1B, WDR13, XPNPEP3
Column: 13293_2024_588_MOESM3_ESM.xlsx-female_blood-Unnamed_531

Genes (5): HINFP, PGAM5, PILRB, POGK, RHNO1
Column: 13293_2024_588_MOESM3_ESM.xlsx-female_blood-Unnamed_532

Genes (5): ANKHD1-EIF4EBP3, APOM, RABL6, SLC17A5, ZNF124
Column: 13293_2024_588_MOESM3_ESM.xlsx-female_blood-Unnamed_533

Genes (5): LRRC58, PGBD1, USP2, ZBED6, ZDHHC24
Column: 13293_2024_588_MOESM3_ESM.xlsx-female_blood-Unnamed_534

Genes (5): APOC3, CHGA, EGFR, NUP58, YIPF6
Column: 13293_2024_588_MOESM3_ESM.xlsx-female_blood-Unnamed_535

Genes (5): ACOT2, CTNND2, DNM2, PACSIN1, PROSER3
Column: 13293_2024_588_MOESM3_ESM.xlsx-female_blood-Unnamed_536

Genes (5): CDK4, COX6B1, DGKQ, EFL1, HMGN3
Column: 13293_2024_588_MOESM3_ESM.xlsx-female_blood-Unnamed_537

Genes (5): ANKRD52, DHX9, ISY1-RAB43, PCBD2, ZFTA
Column: 13293_2024_588_MOESM3_ESM.xlsx-female_blood-Unnamed_538

Genes (5): COL19A1, GMDS, PTPA, RAB19, TFAP4
Column: 13293_2024_588_MOESM3_ESM.xlsx-female_blood-Unnamed_539

Genes (5): CYC1, GJD2, RITA1, RNF149, TFAM
Column: 13293_2024_588_MOESM3_ESM.xlsx-female_blood-Unnamed_540

Genes (5): ELK4, JADE2, MKRN1, RPS9, UBA1
Column: 13293_2024_588_MOESM3_ESM.xlsx-female_blood-Unnamed_541

Genes (5): FASN, FKBP4, HSP90B1, SYN2, ZNF101
Column: 13293_2024_588_MOESM3_ESM.xlsx-female_blood-Unnamed_542

Genes (5): ADAMTS1, ITPKB, MLLT6, PABPN1, RPLP2
Column: 13293_2024_588_MOESM3_ESM.xlsx-female_blood-Unnamed_543

Genes (5): BCL2L11, DEFB105A, IER2, IPO5, SUSD6
Column: 13293_2024_588_MOESM3_ESM.xlsx-female_blood-Unnamed_544

Genes (5): BCL2L2, CEACAM6, DEFB105B, MTURN, NDUFA7
Column: 13293_2024_588_MOESM3_ESM.xlsx-female_blood-Unnamed_545

Genes (5): NATD1, PBX2, PRMT7, REST, UNC119
Column: 13293_2024_588_MOESM3_ESM.xlsx-female_blood-Unnamed_546

Genes (5): ADGRD1, BROX, PITPNA, PSMB1, TP53INP1
Column: 13293_2024_588_MOESM3_ESM.xlsx-female_blood-Unnamed_547

Genes (5): ACACA, CCT4, MNT, PSMB2, ZNF383
Column: 13293_2024_588_MOESM3_ESM.xlsx-female_blood-Unnamed_548

Genes (5): CDK2, HEXIM1, NRDC, PSMD8, RPS26
Column: 13293_2024_588_MOESM3_ESM.xlsx-female_blood-Unnamed_549

Genes (5): ADAM17, HMX3, NUDT3, RACK1, SBF1
Column: 13293_2024_588_MOESM3_ESM.xlsx-female_blood-Unnamed_550

Genes (5): GALNT10, SMIM29, ST3GAL1, TPGS1, ZNF79
Column: 13293_2024_588_MOESM3_ESM.xlsx-female_blood-Unnamed_551

Genes (5): CCDC32, HNRNPH3, RPL37A, SSB, TRIB1
Column: 13293_2024_588_MOESM3_ESM.xlsx-female_blood-Unnamed_552

Genes (5): ADD1, PNMA8A, PRRC2B, SLFN12L, SSRP1
Column: 13293_2024_588_MOESM3_ESM.xlsx-female_blood-Unnamed_553

Genes (5): ADM, BAZ2A, MT-CO1, PRORP, TCEA2
Column: 13293_2024_588_MOESM3_ESM.xlsx-female_blood-Unnamed_554

Genes (5): AP2A1, ELP1, RPS21, SNRNP200, TTN
Column: 13293_2024_588_MOESM3_ESM.xlsx-female_blood-Unnamed_555

Genes (5): AP1G1, ARHGEF17, METTL8, SEPTIN3, ZKSCAN1
Column: 13293_2024_588_MOESM3_ESM.xlsx-female_blood-Unnamed_556

Genes (5): ASPH, ATG2A, NBPF15, PPFIA1, TRIR
Column: 13293_2024_588_MOESM3_ESM.xlsx-female_blood-Unnamed_557

Genes (5): CALR, DGKE, NUP205, RTL10, ZNF730
Column: 13293_2024_588_MOESM3_ESM.xlsx-female_blood-Unnamed_558

Genes (5): ATF2, DIPK1B, EIF3D, FAM169A, ZNF846
Column: 13293_2024_588_MOESM3_ESM.xlsx-female_blood-Unnamed_559

Genes (5): EIF4B, GAN, LRATD2, NAPA, ZNF337
Column: 13293_2024_588_MOESM3_ESM.xlsx-female_blood-Unnamed_560

Genes (22): ANKRD52, CD44, CDK6, ERBB2, G3BP1, GPR107, HPS4, LATS2, LIF, LRRC1, MAPK14, MTMR6, NF2, NFIC, PARP8, PLAG1, POLR3G, PTEN, RBMS1, SPRING1, VEZT, VPS25
Column: 13293_2024_588_MOESM3_ESM.xlsx-male_blood-Targets

Genes (23): ABCG2, ACTR1A, ALOX5AP, BCL7A, E2F3, ERBB3, HOOK3, IGF2BP1, IGFBP3, IRS1, KLF13, KMT2C, KRAS, LASP1, LRRC58, PODXL, PRIM1, PWWP2A, SENP8, TGFBR2, TMEM109, TRAF6, ZNF264
Column: 13293_2024_588_MOESM3_ESM.xlsx-male_blood-Unnamed_3

Genes (24): ACTN4, ATXN1, CAPRIN2, CD44, CNFN, DFFB, KLF13, LIN28A, MAFB, MED28, MYC, NLK, PIK3R2, PLCG2, PLEKHA1, PTBP1, RABGAP1L, RBM47, RBM8A, SMC1A, TIMELESS, TRPS1, TSKU, VIM
Column: 13293_2024_588_MOESM3_ESM.xlsx-male_blood-Unnamed_4

Genes (24): ACSS1, AFAP1, ANG, ARHGDIA, ARID3B, BCL2L1, CCND1, CDK2, ERBB2, ERH, FOXO1, FSCN1, HMGA1, KCNH2, LIF, MICA, MTAP, PDCD4, PRLR, PSMB5, RAB1B, RNASEL, RUNX1, SGPL1
Column: 13293_2024_588_MOESM3_ESM.xlsx-male_blood-Unnamed_5

Genes (24): ABCA12, AGO3, ANXA11, APP, BIRC5, CAPZB, CCNA2, CDC14B, ERBB3, GPD1, GYS1, HMGA1, ITGA5, MRPL43, NFIX, POM121, REST, RPLP1, SLC25A19, TMEM50B, TP53, TWF1, VAV3, WT1
Column: 13293_2024_588_MOESM3_ESM.xlsx-male_blood-Unnamed_6

Genes (23): ARSB, CREB1, DAB2, DDX6, E2F3, ELOVL5, FHL2, GTF2E1, HEBP2, HMGA2, HNRNPD, HRH2, LRRC58, MUC1, NCS1, NKX2-5, PARD6B, PDS5A, POLR3G, RAB22A, TACC2, TP53, UHMK1
Column: 13293_2024_588_MOESM3_ESM.xlsx-male_blood-Unnamed_7

Genes (24): ALDOA, BTG3, CCDC25, CLINT1, CLU, DDX5, ETV5, FKBP14, FUS, FXYD2, HPCAL1, HSP90AA1, KRAS, LDLR, LTBP2, MAP3K9, MAPK14, MCUR1, MED28, NUP98, PTCH1, RAB11FIP1, SCARB2, TNRC18
Column: 13293_2024_588_MOESM3_ESM.xlsx-male_blood-Unnamed_8

Genes (24): ATM, BCL2, CBFB, CDC20, EIF4E, GINS4, GRIN2A, HMGB1, HNRNPA1, IRAK1, LLGL2, MAPK1, MDM2, MLLT1, MMP15, MOAP1, NLK, PAN2, PRR15, SLC7A1, SPINK7, STK4, VEGFA, ZNF264
Column: 13293_2024_588_MOESM3_ESM.xlsx-male_blood-Unnamed_9

Genes (24): BACE1, BMP7, CD44, CDCA4, DUS1L, FBXW7, HERPUD1, HSPA5, KDM2B, LTBP3, MAML2, MCL1, MKNK2, NPAS1, PPP3CA, PTPRJ, RAB21, RAB8A, RCC1, SLC11A2, SRSF2, USP48, WBP2, ZBTB20
Column: 13293_2024_588_MOESM3_ESM.xlsx-male_blood-Unnamed_10

Genes (24): BBC3, C3, CALM1, CTDSPL2, DDB1, FBXO28, GSR, HACE1, KDM2B, KHSRP, LIF, MSR1, NDUFV3, NEK9, NF2, ORC4, POLR2F, POU2F1, RANGAP1, SERBP1, SLC16A10, SLC67A2, XYLT2, ZEB1
Column: 13293_2024_588_MOESM3_ESM.xlsx-male_blood-Unnamed_11

Paper: PMC10832236 (part 3 of 9)
